Paper: PMC8532316
Gene lists read by software from the paper's tables and supplementary files (Rummagene). Names were converted to human gene symbols, whatever the organism studied; row order is not kept.

Column: 12887_2021_2893_MOESM1_ESM.docx-0-S2
Caption: from the stakeholder workshops. A full search strategy can be found in Additional file **1**  Additional file 1. Full search strategy
Genes (14): RPS23 RPS17 RPS25 RPS15 RPS13 RPS18 RPS21 RPS16 RPS27 RPS20 RPS19 RPS26 RPS24 RPS5
